Source: Rummagene, which extracts columns of genes from supplementary tables. Genes are given as human symbols even where the study used another organism, and not in the table's order.

Genes (7): C2, C3, C4A, C5, C6, C7, C9
Column: JEQ2-55-0.nxml-TABLE_1-Unnamed_0

Paper: PMC12665123
